Paper: PMC4064283
Source: Rummagene, which extracts columns of genes from supplementary tables. Genes are given as human symbols even where the study used another organism, and not in the table's order.

Column: 1897-4287-12-15.nxml--Gene
Caption: There were 95 rare CNVs identified in **4**  Results for the ten CNVs associated with seven patients which affect genes previously associated with cancerFHITCARD11FAM135BARHGEF12TSHRMLLT11CPDRHOHARHGAP26PTK2B
Genes (24): ACYP2 ADGRV1 ARHGEF12 B2M CNTN4 CXCL8 DSCAM G0S2 GNG2 IMMP2L LAMB3 LIMS1 NAMPT NBN PCDH9 PIK3R5 POU2F3 SPINT4 TAGAP TLCD5 TRIM69 TSPYL6 VAV3 WWOX

Column: 1897-4287-12-15.nxml--Genes
Genes (10): ARHGAP26 ARHGEF12 CARD11 CPD FAM135B FHIT MLLT11 PTK2B RHOH TSHR
